Paper: PMC8563081
Source: Rummagene, which extracts columns of genes from supplementary tables. Genes are given as human symbols even where the study used another organism, and not in the table's order.

Column: main.pdf-2-Genotype
Genes (7): BAG6 C6orf47 CLIC1 GPANK1 MSH5 PRB3 WHR1

Column: main.pdf-5-Genotype
Genes (8): BAG6 C6orf47 CLIC1 GPANK1 MSH5 PPT2 PRB3 WHR1
